Paper: PMC8486213 (part 14 of 18)
Gene lists read by software from the paper's tables and supplementary files (Rummagene). Names were converted to human gene symbols, whatever the organism studied; row order is not kept.

Column: CAS-112-4377-s001.xlsx-Supplementary_Table_8-Unnamed_178
Caption: Research [JFCR]. Clinical information of samples analyzed in this study is shown in Table **[Link]**  Supplementary Material  Click here for additional data file
Genes (71): ADAM17, APOB, AQP6, BARD1, BUB1, CCKBR, CD74, CHMP4C, CMBL, CSRNP2, CTH, CUL2, CXCL9, CXCR4, EGFR, EIF4G3, ELOVL5, F2RL2, FYB1, GADD45A, GMFB, GMPS, GUCY1B1, H4C6, HDGF, HLA-F, HTR2C, IFNA21, IL13, IL18RAP, INPP4B, IRS2, KIF2B, LONP1, MAN1A1, MAP7, MAPK3, MYH10, NDST2, NDUFB5, NOTCH1, NOTCH2, NUP85, OPN1MW2, OR2A1, OR5M1, P2RY1, PIGM, PLCB2, POR, PPP2R1B, PRPS1, PRSS2, PSMC2, RABEP1, RAC1, RELA, RPL31, RPS8, SDCBP, SEC11C, SI, SLC16A1, SSR3, SYN3, TCF7L1, TDO2, TRPC6, TUBA4A, TUBG1, ZNF317

Column: CAS-112-4377-s001.xlsx-Supplementary_Table_8-Unnamed_179
Caption: Research [JFCR]. Clinical information of samples analyzed in this study is shown in Table **[Link]**  Supplementary Material  Click here for additional data file
Genes (73): ABI1, ACP5, ACVR1B, AHCY, AMIGO1, AQP7, ATP6V0E1, B4GALT6, BCL2L1, CADM1, CALML6, CCNA2, CUL1, CXCR4, CYC1, DIAPH3, DYNLT3, ENPP7, FCGR2B, GEMIN4, GFRA4, GRK4, H4C12, HLA-G, HTR1B, HTR4, IFNB1, IL12RB2, IL7R, INS, KALRN, KIF2A, KLF4, MAN2A1, MAP2K1, MCHR2, MTHFD2L, MYH11, NCALD, NEDD4L, NGF, NMT1, NUP214, OR1J1, OR56B4, OR5M10, OR8U1, P2RY2, PIK3CD, PLCB3, PPP2R2A, PSMC3, QRFPR, RALGDS, RAPGEF6, RPL23, RPL32, RPS6, RPS9, RTP4, SCG3, SLC17A1, SLC2A3, SOS1, SSR4, ST3GAL1, SYNJ1, TH, TIAM1, TNPO2, TSC2, UBC, ZNF529

Column: CAS-112-4377-s001.xlsx-Supplementary_Table_8-Unnamed_180
Caption: Research [JFCR]. Clinical information of samples analyzed in this study is shown in Table **[Link]**  Supplementary Material  Click here for additional data file
Genes (69): ABLIM1, ACADM, ADCY4, ADIPOR2, AQP9, ARSL, ATP5PO, B4GALT5, BMP2, CACNA1H, CAMKK1, CASP4, CCL7, CCNA1, CD276, CEBPD, CLTA, CUL5, DDIT3, DEFB135, F2RL2, F2RL3, FCGR3A, FGF16, H4C11, HTR5A, IL11RA, KCNK10, MAP2K2, MAPK1, MCHR2, MYL11, MYL6, NCF1, NR4A1, NUP153, OR1B1, OR4C16, OR6M1, OXTR, P2RY4, PARD3, PHYH, PLEKHG2, PPIF, PPP2R5A, PPP4C, PRAF2, PROK1, PSMC4, PTCH1, PTGES3, RAF1, RBM4, RPL34, RPS10, SLC10A3, SLC34A1, SMAD3, SNRPB2, SPCS2, ST3GAL2, SYNJ2, TGFB1, TPBG, TPH1, TRAF6, TRIM63, ZNF250

Column: CAS-112-4377-s001.xlsx-Supplementary_Table_8-Unnamed_181
Caption: Research [JFCR]. Clinical information of samples analyzed in this study is shown in Table **[Link]**  Supplementary Material  Click here for additional data file
Genes (69): AAAS, ABCC6, ACTN2, ADGRE1, ALDH6A1, ANKZF1, APP, ARSF, ARSI, BPGM, CASR, CCL5, CHST2, CLTB, DEFB136, DGKI, ELMO1, F10, FAS, FDPS, GAMT, GNG2, GPX2, GRK5, GSTO1, H4C3, HRAS, HTR6, IL12A, IL23A, IL2RB, MAP2K6, MAP3K14, MAP3K20, MAPK8, MCHR2, MITF, MPC1, MYO10, NTSR1, NUFIP1, OR4C11, OR56B1, OR6X1, P2RY6, PIGS, PPP2R5B, PRDX3, PSMC3IP, PSMC4, PSMC5, RAC2, RARA, RICTOR, RNF182, RPL35A, RPS11, SCG2, SLC18A1, SMC3, SNX10, SOX3, SPHK1, SPSB2, ST3GAL3, TENM2, TPO, TRIO, XPNPEP1

Column: CAS-112-4377-s001.xlsx-Supplementary_Table_8-Unnamed_182
Caption: Research [JFCR]. Clinical information of samples analyzed in this study is shown in Table **[Link]**  Supplementary Material  Click here for additional data file
Genes (71): ACER2, AKT1, ASAP1, ATP9B, BCL2L11, BRCA1, CAMK2B, CDC20, CDC25A, CDKAL1, CENPL, CHRNA6, CIRSR, CLTC, CTNNA3, CTSH, CXCL6, DBT, DEFB134, EGFR, EIF2AK2, ELL, ENG, GALR3, GPI, H4C8, HSPA5, HSPA8, HTR7, IL6, IRF1, ITGB3, KDR, KISS1R, KRT17, LPAR2, METTL3, MGAT1, MUC16, MYOD1, NLGN3, NLRP1, NMBR, OGFR, OR4S2, OR6B2, OR8G5, P2RY11, PPP2R5C, PSMC6, RARG, RPL37, RPS12, SAP30, SEMA4A, SGPL1, SHC2, SLC18A2, SLC24A3, SLC38A2, SMAD3, SOCS1, TAOK1, TAT, TSC2, TSHB, TWSG1, UBA52, VAV1, WASL, XRCC6

Column: CAS-112-4377-s001.xlsx-Supplementary_Table_8-Unnamed_183
Caption: Research [JFCR]. Clinical information of samples analyzed in this study is shown in Table **[Link]**  Supplementary Material  Click here for additional data file
Genes (69): AFG3L2, AKT2, ARL4A, CBLB, CDC42SE2, CHRFAM7A, CHRM5, CHRNA9, DAGLA, DYNC1H1, EPHB3, F8, FGR, FOS, G3BP1, GALR3, GFPT2, GSK3B, H4C2, HDAC1, HEBP1, IAPP, ICAM1, IDH1, IRF2, KIF1B, MGAT2, MMP1, MTMR3, MYOG, NDUFS3, NTRK1, OPN4, OR12D3, OR4C6, OR52K1, PDAP1, PDGFA, PIGL, PLK4, PNN, PPBP, PPP2R5D, PRL, PSMD1, RAB17, RBCK1, RBL1, RBM5, RGS8, ROBO3, RPL37A, RPS13, RPS6KA1, SEC31A, SEH1L, SHOX2, SKAP2, SLC20A1, SLC27A1, SLC6A6, TAAR9, TAP1, TM7SF3, TNFRSF1B, TST, TUFM, VCL, ZW10

Column: CAS-112-4377-s001.xlsx-Supplementary_Table_8-Unnamed_184
Caption: Research [JFCR]. Clinical information of samples analyzed in this study is shown in Table **[Link]**  Supplementary Material  Click here for additional data file
Genes (67): APOA4, BUB3, CDC23, COX6C, ELF3, EPN1, F2, FGF22, FSCN1, GADD45B, GNG8, GRK4, H4C5, HCAR2, HDAC2, HSD17B10, HTRA2, HUS1, ICAM2, IDI1, IFNA17, IL18RAP, IRF3, JUP, LAMA1, LPAR6, MAP3K1, MAST4, MGAT3, MSC, MTMR2, NCAM1, NKIRAS1, NPFF, OR52I1, OR5D14, OR5M9, PIGB, PLAGL1, PLAU, PPP2R5E, PRKACB, PRLH, PRLR, PSMD2, RAC3, RAE1, RGS20, RPL38, RPS14, RPS6KA2, RRAS, RRP9, SELE, SGK1, SLC20A2, SLC9A4, SRI, STARD4, TNFAIP3, TNR, UBA1, UBOX5, VEGFA, YWHAB, ZBTB16, ZNF350

Column: CAS-112-4377-s001.xlsx-Supplementary_Table_8-Unnamed_185
Caption: Research [JFCR]. Clinical information of samples analyzed in this study is shown in Table **[Link]**  Supplementary Material  Click here for additional data file
Genes (71): ACP1, AGMAT, APLP1, APOC2, APP, ARHGEF7, AURKB, B2M, BUB1, CAP1, CAPG, CASP7, CDC16, CDC45, CERS5, DMD, EGF, F2R, FFAR4, GAL, GALR2, GNA14, GNG11, GPR68, H4C13, ICAM3, IFIH1, IGSF3, IL6, IRF7, KCNK5, KLRK1, KNL1, LDHC, LYSMD2, MGAT5, MIP, MIS18BP1, MRPL3, MYLK2, NCK1, NOD2, OR51D1, OR5B17, OR5L1, P2RY4, PARD3, PDGFB, PIAS3, PICK1, PRKCA, PTPN14, RAB34, RBBP7, RIBC2, RNMT, RPE, RPL39, RPS15, RPS6KA3, S1PR4, SEC24C, SH3GL2, SLC2A1, SLCO2A1, ST14, TBPL1, TGIF2, TNFRSF1A, UBA7, VEGFB

Column: CAS-112-4377-s001.xlsx-Supplementary_Table_8-Unnamed_186
Caption: Research [JFCR]. Clinical information of samples analyzed in this study is shown in Table **[Link]**  Supplementary Material  Click here for additional data file
Genes (71): ABCC1, AKAP10, AKAP12, AKAP5, APLNR, APOC3, ARPC5L, B4GALT4, BTRC, C5AR1, CAP2, CCK, CIDEA, CSF2RB, CXCL13, DYNLL2, EDEM1, ELF1, EXOC4, F2RL1, GRK5, H4C14, HERC2, HJURP, HTT, ICAM4, IFNA21, IL15RA, INHBE, ITGA2, KIFAP3, LAMA3, MBL2, MEIS1, MPI, MTMR6, NCOR2, NEO1, NKX3-1, NLK, OR1L8, OR52A5, OR5D18, P2RY6, PALM2AKAP2, PDS5B, PRDX3, PRKCB, PSMB8, PSMD3, PSMF1, PTCD2, QRFPR, RGS11, RNGTT, RORA, RPL41, RPS15A, RPS27A, RXFP3, RXFP4, SIAH1, SKIL, SLC2A2, SLCO1A2, SSH3, TSPYL2, TYMS, UBA52, UBE2A, VEGFC

Column: CAS-112-4377-s001.xlsx-Supplementary_Table_8-Unnamed_187
Caption: Research [JFCR]. Clinical information of samples analyzed in this study is shown in Table **[Link]**  Supplementary Material  Click here for additional data file
Genes (68): ACTA1, ARSH, BANF1, BTRC, CACNA2D3, CAPG, CCKAR, DEPDC1, EMP3, ERAP2, F2RL2, GABBR2, GPI, HNRNPU, IKBKB, ILF2, ITGA2B, ITGA3, ITGB4, KIF23, MAP3K1, MCM10, MGST3, MLEC, MOCS2, MTMR7, MXRA5, MYO1E, MYO5B, NEUROD1, NGB, NOP56, NUP107, OR10Q1, OR51B6, OR5AS1, PDGFRA, PGLS, PIK3CG, PLPP1, POLR1B, PPP1CA, PROK1, PSMD4, QRFP, RGS9, RORB, RPL36A, RPS16, RPS6KA2, S100A12, S1PR1, SIAH2, SLC22A1, SLC25A2, SLC2A3, SLC3A2, ST3GAL5, TES, TGFB2, TNFRSF18, TNIP2, TNXB, TRIM32, UBA52, UBE2B, UQCRQ, VWF

Column: CAS-112-4377-s001.xlsx-Supplementary_Table_8-Unnamed_188
Caption: Research [JFCR]. Clinical information of samples analyzed in this study is shown in Table **[Link]**  Supplementary Material  Click here for additional data file
Genes (68): ALG11, AP1S2, APC2, APOE, APP, ASB7, ATP1A1, BBOX1, BCL3, BIN1, C1R, CBL, CCKBR, CLEC5A, DAGLA, EIF2S2, EIF5A, ENPEP, FOXC2, FOXO1, GALR2, H4C15, HTRA2, IFNA6, ISG20L2, ITGA3, ITGAL, KIF5A, KNTC1, LAMA2, MAPK3, MCHR2, MTMR4, MXD3, NKX2-2, NMU, OR1N2, OR51M1, OR8K5, OR8U1, P2RY11, PDYN, PELI2, PEX14, PIK3R1, POLR3GL, PRKACA, PRKCG, PSMD5, RORC, RPLP0, RPS17, RRAGD, S100A4, S100B, SEC24D, SLC22A3, SLC2A4, SLC66A2, SOD3, SPRY4, SRSF2, TIAL1, UBE2D1, UBE3B, VAV1, VCPIP1, VDAC3

Column: CAS-112-4377-s001.xlsx-Supplementary_Table_8-Unnamed_189
Caption: Research [JFCR]. Clinical information of samples analyzed in this study is shown in Table **[Link]**  Supplementary Material  Click here for additional data file
Genes (69): ACADS, AP1M1, ARHGAP35, ATP1A2, BCKDHA, BCL6, CASP3, CASR, CCR3, CD9, CKAP5, CXCR4, F2RL3, FOXO3, FOXO4, GFPT2, GHRL, GLS2, HCAR3, HSD17B2, HSPA1A, IER3, IHH, IL6ST, IMPDH2, ITGA2B, ITGA5, ITGA6, ITGAV, LALBA, LDLRAP1, LPAR1, LSM10, MAPK1, MRI1, MT2A, MYO15A, NKX6-1, NOTCH2, NTM, NUP107, OR1N1, OR4C16, OR51Q1, OR5T2, PANX1, PELI1, PPP1R8, PRIM1, PRKACB, RPLP1, RPS18, RPS27A, RPS3A, SAA1, SCN9A, SDCBP, SLC22A2, SLC2A5, SLIT1, SOCS3, TACR3, TH, UBE2D2, VAPB, VAV3, XPO1, YWHAB, YWHAZ

Column: CAS-112-4377-s001.xlsx-Supplementary_Table_8-Unnamed_190
Caption: Research [JFCR]. Clinical information of samples analyzed in this study is shown in Table **[Link]**  Supplementary Material  Click here for additional data file
Genes (67): ALDH9A1, ANGPTL3, ATP1A3, ATP2A2, BTRC, CALM1, CCND3, CFB, CMKLR1, COL5A1, COX6A1, CREBBP, CXCL8, EFS, ENO2, FJX1, GALNT1, GINS1, GNG12, GPT2, GSPT1, H2BC12, INPPL1, INSRR, ITGA2, ITGAL, ITGB1, KISS1R, KLHL13, LPAR2, LRP10, LRPPRC, LYN, NIN, NODAL, NUP37, NUP98, OR4C11, OR51I1, OR8H1, OR8J1, PAK1, PENK, PRIM2, PSMD7, PTAFR, RAF1, RAP1GAP2, RFC1, RNASEH2A, RPLP2, RPS19, RXRA, S1PR3, SF3B3, SHE, SLC22A4, SLC4A4, SLC5A1, SLC5A5, SLIT3, SYNGR1, TNFRSF12A, UBE2D3, VAPA, VAV2, YWHAE

Column: CAS-112-4377-s001.xlsx-Supplementary_Table_8-Unnamed_191
Caption: Research [JFCR]. Clinical information of samples analyzed in this study is shown in Table **[Link]**  Supplementary Material  Click here for additional data file
Genes (66): ACADVL, AKT3, ARPC2, ATP12A, CALM2, CCNH, CDKN2A, CHST8, COL4A6, CXCR1, DLD, DNAJB9, EDN1, EWSR1, FAS, GGA2, GPC1, GPR55, GPR65, IFNA7, IKZF1, ITGAM, ITGB2, KCNQ5, KMO, KRT5, MAPK12, MAPKAPK3, MEP1A, NEK7, NFKBIA, NHP2, NOP16, NOTCH4, NRAS, NUP85, OR4S2, OR51I2, OR51V1, OR8K3, PC, PDCD2L, PDLIM5, PF4, PFKM, PIK3R2, PRKACG, PRMT2, PSMD6, PSMD8, PTPN1, RETSAT, RPS2, RPS20, RXFP2, RXRB, SH3BP5, SLC22A5, SOS1, SRC, SRSF9, ST8SIA4, TAB2, TPTE2, UBA3, UBE2E1

Column: CAS-112-4377-s001.xlsx-Supplementary_Table_8-Unnamed_192
Caption: Research [JFCR]. Clinical information of samples analyzed in this study is shown in Table **[Link]**  Supplementary Material  Click here for additional data file
Genes (67): ADRA2B, AK2, ALDH3B1, ALDH4A1, ARF1, ARL2BP, ATP1A4, BDNF, CALM3, CCL13, CCND3, CCNT1, CCR4, CDC6, COL6A2, CRK, CXCR2, ECH1, EDNRA, EIF1, FGF19, GALNTL6, HDLBP, HMBS, ITGA1, ITGAV, ITGB5, KCNK13, KIF5B, MAP4K3, MAPKAP1, MERTK, NHLH2, NOD2, NRCAM, NUP205, NUP214, OR1S2, OR4C6, OR52D1, OR8J1, PCYT1B, PDGFRB, PDLIM5, PIK3R3, PRKACA, PSMD9, PTPN2, RHOT2, RNMT, RPS21, RPS3, RXRG, S1PR2, S1PR5, SELENOS, SLC2A11, SLC9A1, SOS2, SRSF7, SYMPK, TMT1B, TST, UBE2E2, UBE2M, WDR33, ZNF112

Column: CAS-112-4377-s001.xlsx-Supplementary_Table_8-Unnamed_193
Caption: Research [JFCR]. Clinical information of samples analyzed in this study is shown in Table **[Link]**  Supplementary Material  Click here for additional data file
Genes (67): AAAS, ACTN4, ADAM12, ANGPT1, ATP1B1, BAIAP2, BMP2, CALM1, CBS, CCNT2, CDC20, CDC25B, CEBPB, CEP72, CIT, CXCL10, CYP2E1, DGKE, DTNA, ENDOD1, FLNB, GCLC, GNG8, GNL3, HACL2, HTR1D, IFIH1, IFNA8, ITGAX, ITGB7, LRIG1, LRSAM1, LTA, MMP2, MTF2, MTX1, MYCN, NRTN, OR1S1, OR52H1, OR5D14, OR8U3, PANX2, PGS1, PIK3CA, PMCH, PSMD10, PTPN6, RAC1, RHOT2, RIT1, RNGTT, RPL3L, RPS23, RPS3A, SLC25A1, SLC27A1, SMURF2, SORBS2, SPTA1, ST8SIA4, STX4, TFAP2B, THSD4, TOP2A, TPR, UBE2G1

Column: CAS-112-4377-s001.xlsx-Supplementary_Table_8-Unnamed_194
Caption: Research [JFCR]. Clinical information of samples analyzed in this study is shown in Table **[Link]**  Supplementary Material  Click here for additional data file
Genes (66): ARF3, ATP1B2, BAX, BCAT1, BRCA2, CALM2, CALR, CALU, CCR5, CDC42EP1, CKB, CLIC3, CRKL, CTDP1, DGKD, DUSP4, E2F4, EXOSC7, FCER1G, FKBP4, GABBR2, GAL3ST1, HNF4A, ING3, INSL3, ITGB1, ITK, KAT2B, KIFC3, KYAT1, LY75, MUC2, NCAN, NTN3, NUP133, OR52N4, OR5L1, OR5M3, OR9Q1, P2RY1, P4HA2, PECAM1, PIK3CB, PIK3R5, PNOC, PSMD11, PSME4, PVR, RAF1, RBSN, RETSAT, RPS24, RPS4X, SKAP2, SKI, SLC17A7, SLC35A2, SOS1, SPSB4, SPTAN1, SWAP70, TALDO1, UBE2G2, UBQLN1, VPS50, XCL1

Column: CAS-112-4377-s001.xlsx-Supplementary_Table_8-Unnamed_195
Caption: Research [JFCR]. Clinical information of samples analyzed in this study is shown in Table **[Link]**  Supplementary Material  Click here for additional data file
Genes (66): ACAT1, ATOH8, ATP1B3, BCL3, CALM3, CD247, CD80, CDK5RAP2, COL4A1, CXCL12, FURIN, GJD2, HTATIP2, HTR1B, IFNA10, IL2RB, IRAG2, ITGB2, ITPR2, JPT1, KISS1, KYNU, LGALS3, LTF, MADCAM1, MAP2K4, MAP3K13, MAPK1, MBD2, MRPL23, MTRF1, MUC4, NDUFB7, NPFF, NUP210, NXT1, OR52N5, OR5D18, OR5M8, OR8U3, P2RY13, PDLIM5, PECAM1, PIK3CD, PIK3R3, PSMD12, RANBP2, RGS6, RPS25, RPS4Y1, SEH1L, SKIL, SLC30A1, SLC39A8, SOD1, SPARC, SPTB, SPTLC2, STAB1, STIP1, TAPBP, TGM2, TKT, UBE2H, UBE2L6, VCL

Column: CAS-112-4377-s001.xlsx-Supplementary_Table_8-Unnamed_196
Caption: Research [JFCR]. Clinical information of samples analyzed in this study is shown in Table **[Link]**  Supplementary Material  Click here for additional data file
Genes (66): ASB16, ATP4A, CAMK4, CANX, CARD9, CCK, CCR6, CCSER2, CD4, CLIP1, DAPP1, DGKE, DUSP2, ETS1, FXYD2, GLUD1, GSN, H1-2, H3C7, HCN3, ICOSLG, IRF1, ITGA9, ITGB3, ITPR3, KNG1, LBR, LPIN2, MED24, MMP1, MUC5AC, NAV2, NOS2, OR52N2, OR5AR1, OR5AS1, OR9Q2, P2RX7, P2RY14, PCSK6, PDGFRB, PHLPP1, PLA2G2D, POMC, POP7, PRKAR2B, PSMD13, PURA, RABGAP1L, RAD23B, RELA, RPS26, RPS5, SHC2, SLC19A1, SLC1A5, SLC25A21, SLC30A2, SLC7A11, SPDEF, SPTBN1, TNFAIP3, TPI1, UBE2L3, VAMP5, ZFP69B

Column: CAS-112-4377-s001.xlsx-Supplementary_Table_8-Unnamed_197
Caption: Research [JFCR]. Clinical information of samples analyzed in this study is shown in Table **[Link]**  Supplementary Material  Click here for additional data file
Genes (64): ABCB8, ABCF2, AK3, APH1B, ARF1, ARPP21, ATP2A1, BRAF, CCKAR, CD86, CD8B, CDC42, CDH13, CGB5, COL6A6, CPAP, DEFB131A, DGKD, DNTTIP2, EGFR, FBXW11, GFPT2, H2BC11, HOXB9, HTR1E, ICAM4, IFNA13, IL18BP, IRF8, ITPK1, KHNYN, LCAT, MEIS2, MUC6, NPSR1, OR52E6, OR8B12, OR8K5, PAK1, PPBP, PSME1, PTDSS1, PTPN6, RAB3A, RAE1, RNASEL, RPL9, RPS10, RPS27, RPS6, RRP12, SLC30A3, SLIT2, SLN, SNAP91, SPTBN2, STK38L, SUPV3L1, SYNCRIP, TGM2, TPR, UBE2N, UBE2Q2, ZNF649

Column: CAS-112-4377-s001.xlsx-Supplementary_Table_8-Unnamed_198
Caption: Research [JFCR]. Clinical information of samples analyzed in this study is shown in Table **[Link]**  Supplementary Material  Click here for additional data file
Genes (63): ACTN1, ADCY1, ATP2A2, ATP2B4, AVP, BCAT1, CASP2, CCKBR, CCR7, CENPN, COL4A2, CTSG, EGF, EIF2S1, EVI5, FIG4, GRHPR, GRPEL1, GXYLT2, ITIH1, ITPR2, KIF2A, KLF2, LDLR, LHB, MBOAT2, MUC7, MXD4, MYLK3, NFYC, NINJ1, NMT2, NOTCH2, NUP37, OR10G8, OR52E8, OR5T2, OR8K3, P2RX4, PAFAH1B1, PAK2, PHB1, PNP, PSME2, RAF1, RASGRP1, RPL14, RPS27A, RPS7, SELENBP1, SERPINB2, SLC66A3, SMARCD3, SRC, TAF1C, TRIP12, TRO, UBE2V2, UBR2, WWTR1, XYLT2, YWHAE, ZNFX1

Column: CAS-112-4377-s001.xlsx-Supplementary_Table_8-Unnamed_199
Caption: Research [JFCR]. Clinical information of samples analyzed in this study is shown in Table **[Link]**  Supplementary Material  Click here for additional data file
Genes (63): ABI1, ACTN2, AGER, AP4B1, ARID5B, ARTN, ATP2A3, ATP5MC1, ATP6V0A1, AVPR1A, CACNA2D1, CASP3, CD28, CD36, CGB8, CLDN5, CNTN2, COLGALT1, DDX21, DHCR7, FOSL2, FYN, ICOSLG, IFNA14, IL9, ITPR3, KALRN, KIF3C, LHB, LHCGR, LPGAT1, LYAR, MMP9, NEUROG3, NOD2, OR10G9, OR52E4, OR8H1, OR8K1, P2RY2, PDP1, POR, RAPGEF5, RASGRF1, RCC2, RPL10A, RPL23, RPS28, RPS8, SEC61A1, SLC39A7, SP1, SPC25, SSH1, ST6GALNAC2, TAF1B, TFPI2, TLX1, TNC, TNFRSF1B, UBE3A, UBE4A, WRN

Column: CAS-112-4377-s001.xlsx-Supplementary_Table_8-Unnamed_200
Caption: Research [JFCR]. Clinical information of samples analyzed in this study is shown in Table **[Link]**  Supplementary Material  Click here for additional data file
Genes (59): ACSM1, ADCY9, ADD3, ALDH6A1, APOL6, ATP2B2, ATP5F1A, AVPR1B, CACNB1, CAST, CCL3L3, CCR8, CEP72, CX3CL1, CYC1, EFHD1, ETV4, F2RL3, FBXO44, GPNMB, GPX7, H2AZ2, HMOX1, HTR1A, IL27RA, JAK2, KIF5A, LIN37, LIPC, MAP2K4, MICB, MLH1, MPZL1, NCKAP1L, NUP155, NUP85, OBSCN, OR10S1, OR56A3, OR6T1, OR8K3, PAN2, PAX6, PFKL, PIK3CG, PPIA, PSMF1, RASGRF2, RPS29, RPS9, SERPINB8, SULT2B1, TAF1A, TAOK1, TBL1X, TLN1, UBR4, UCP2, VHL

Column: CAS-112-4377-s001.xlsx-Supplementary_Table_8-Unnamed_201
Caption: Research [JFCR]. Clinical information of samples analyzed in this study is shown in Table **[Link]**  Supplementary Material  Click here for additional data file
Genes (60): ACO2, AKAP1, APOD, ATP2B3, CACNG8, CASP9, CCNH, CCT6A, CD86, CDON, CHST4, COL4A4, CSNK1D, DGKI, DYNLT3, DYRK3, GZMA, IFNA16, ITIH1, KCNMB1, KIF5B, LIPE, MC1R, MXD1, NUP155, NUP93, OAT, ODF2, OR10A6, OR10S1, OR6T1, OR8J1, P2RY4, PABPC1, PIK3R1, POLD4, PPY, PSMD6, PSMF1, RAD9A, RPS10, RRAS, S100A13, SEC61G, SHC1, SLC28A2, SLC8B1, SPC24, SRF, STAT4, TBX5, TEX12, TGFB3, TPH1, TRIO, TYR, UQCR11, WASL, WIPF1, ZBTB16

Column: CAS-112-4377-s001.xlsx-Supplementary_Table_8-Unnamed_202
Caption: Research [JFCR]. Clinical information of samples analyzed in this study is shown in Table **[Link]**  Supplementary Material  Click here for additional data file
Genes (36): AKT1S1, ARAF, AVPR2, CACNB2, CCNT1, CD9, EDNRB, FADS1, FURIN, GNB4, HECTD3, IL26, KIF2A, KIR2DL1, LPAR2, MAP3K7, MC2R, MED31, NPEPPS, NUP188, NUP214, NUP58, NUP88, NUP93, OR1K1, OR4D5, OR4X1, OR8U3, PIK3R2, PSMA1, RAD21, RPS11, SPI1, TRPC3, UBA52, ZNF354A

Column: CAS-112-4377-s001.xlsx-Supplementary_Table_8-Unnamed_203
Caption: Research [JFCR]. Clinical information of samples analyzed in this study is shown in Table **[Link]**  Supplementary Material  Click here for additional data file
Genes (34): ASB13, ATP4A, ATP5F1B, BTK, CCNT2, CHRM1, CXCL16, DZIP3, FOS, GNG12, GNG8, IKBKB, KIF3C, KIR2DL2, LINGO1, MC3R, MED11, NUP58, OPN4, OR4D5, OR5D13, OR5M3, OR6Q1, PCK1, POM121, PSMA2, RANBP2, RPS12, SLC44A4, SLC5A7, SOS2, TEAD1, TRPC4, UGP2

Column: CAS-112-4377-s001.xlsx-Supplementary_Table_8-Unnamed_204
Caption: Research [JFCR]. Clinical information of samples analyzed in this study is shown in Table **[Link]**  Supplementary Material  Click here for additional data file
Genes (36): AAAS, ANGPTL4, ATP4B, CACNB3, CD36, CHRNA10, CTDP1, EIF4H, ELMO1, GALNT9, GNG8, HCN2, IL10, IRS2, KIF5A, KIR2DL3, LPA, LTB4R2, MC4R, MDM2, MRAS, NUP153, NUP37, OR2A2, OR5D16, OR5M8, OR9I1, PSMA3, RANGAP1, RIGI, RPS13, TEAD4, TLR1, TRPC5, UBA5, UBE3C

Column: CAS-112-4377-s001.xlsx-Supplementary_Table_8-Unnamed_205
Caption: Research [JFCR]. Clinical information of samples analyzed in this study is shown in Table **[Link]**  Supplementary Material  Click here for additional data file
Genes (36): ARNT2, B3GNT4, BCAR1, CACNB4, CCL28, CHRM2, DCAF1, EDA2R, EIF3A, GNA14, ITGA6, KIF5B, KIR2DL4, LPL, MC5R, MKRN1, OR5AR1, OR5W2, OR8H2, OR9Q1, PAM16, PSMA4, PSMD6, RB1, RIPK2, RPS14, RPS6KA1, SKP1, SLC2A10, SLC67A1, SPSB1, SPTBN5, SRSF11, TEAD3, TLR2, TRPC6

Column: CAS-112-4377-s001.xlsx-Supplementary_Table_8-Unnamed_206
Caption: Research [JFCR]. Clinical information of samples analyzed in this study is shown in Table **[Link]**  Supplementary Material  Click here for additional data file
Genes (35): ATP6V0A4, CDK1, CHPF, CHRM4, CHUK, CXCL9, DIAPH2, EIF3B, EVL, GNA14, GTF3C5, HDAC3, IL10RA, ITGAV, KEAP1, KIR2DS1, KLKB1, LRP2, NMUR2, NR2F1, NUP62, OR8B12, OR8H2, OR8H3, OR9Q2, POM121, PSMA5, RBBP4, RNF34, RPS15, RPS6KA2, SLC7A5, SOS1, ST8SIA3, TLR3

Column: CAS-112-4377-s001.xlsx-Supplementary_Table_8-Unnamed_207
Caption: Research [JFCR]. Clinical information of samples analyzed in this study is shown in Table **[Link]**  Supplementary Material  Click here for additional data file
Genes (34): CACNG1, CD63, CHRM3, CUL5, CUL7, EIF3C, GTF3C4, IL10RB, ITGA2, ITGB1, KIR2DS2, KNG1, LSS, LY96, MED15, MLN, NUP153, NUP85, OR10G8, OR10G9, OR1S2, OR8H3, PSMA6, PYY, RBL1, RPL26L1, RPS15A, RPS6KA3, SLC15A3, SLC38A1, SP100, SQSTM1, TFDP1, TLR4

Column: CAS-112-4377-s001.xlsx-Supplementary_Table_8-Unnamed_208
Caption: Research [JFCR]. Clinical information of samples analyzed in this study is shown in Table **[Link]**  Supplementary Material  Click here for additional data file
Genes (34): ACKR3, AKT3, ATP6V1D, BMAL1, CALM1, CALR, EIF3D, EPOR, FGD3, GTF3C3, ITGA1, KIF4A, KIR3DL1, KLC1, LTB4R2, MTNR1A, OR10G9, OR1S1, OR5T1, OR5T3, PFN1, PRKCB, PSMA7, PSMD6, RBL2, RBX1, RPS16, RRAS, SAR1B, SLC14A2, STAT1, TGIF1, TLR5, WDR1

Column: CAS-112-4377-s001.xlsx-Supplementary_Table_8-Unnamed_209
Caption: Research [JFCR]. Clinical information of samples analyzed in this study is shown in Table **[Link]**  Supplementary Material  Click here for additional data file
Genes (31): ARSA, C1QA, CCND1, CDC42, CYSLTR2, EIF3F, GAN, IL11, KALRN, KIF11, KIR3DL2, MTNR1B, NUP214, OR10Q1, OR10S1, OR5T1, OR5T3, PANX1, PFN2, PIGP, PJA2, POLR1C, PSMB1, RAF1, RHCG, RPS17, SEH1L, STAT2, TAAR8, THRA, TIAM2

Column: CAS-112-4377-s001.xlsx-Supplementary_Table_8-Unnamed_210
Caption: Research [JFCR]. Clinical information of samples analyzed in this study is shown in Table **[Link]**  Supplementary Material  Click here for additional data file
Genes (32): ARHGEF1, ARSB, ATP6V1H, CALM2, CDC20, CNR2, DEFB105A, DHX38, EGLN2, EIF3G, GCNT4, IL3RA, KIFC1, KLRC1, NMB, OR5B17, OR5T2, OR6T1, OR8K1, PIK3CA, PITPNA, PRKCA, PSMB2, PTAFR, RFC2, RPS18, SLC1A1, SLC4A9, STAT3, THRB, TNFAIP3, TRIM11

Column: CAS-112-4377-s001.xlsx-Supplementary_Table_8-Unnamed_211
Caption: Research [JFCR]. Clinical information of samples analyzed in this study is shown in Table **[Link]**  Supplementary Material  Click here for additional data file
Genes (33): ARHGEF2, ATP5MC1, C1QB, CALM3, CANX, CDC27, CNR1, DAPK3, DEFB106A, EIF3H, IL3, KIF22, KLRD1, NMBR, NR2E1, OR4D5, OR56A4, OR5A2, OR5M9, PIK3CB, PKLR, PSMB3, PTGDR, RBM8A, RFC3, RPS19, SLC1A2, SLC26A4, SLC41A2, STAT5A, STS, TNF, TYROBP

Column: CAS-112-4377-s001.xlsx-Supplementary_Table_8-Unnamed_212
Caption: Research [JFCR]. Clinical information of samples analyzed in this study is shown in Table **[Link]**  Supplementary Material  Click here for additional data file
Genes (30): AAAS, ARSL, ATP8A2, C1QC, CDC34, CUL3, CYSLTR1, DEFB107A, EGLN3, EIF3I, IL2RG, KLC1, KRAS, NPY, OR5A1, OR5B21, OR6Q1, OR9G1, PAK2, PIGT, PIK3CD, PLCG1, PSMB4, PTGER1, RFC4, RPS20, RPS6KA5, SLC1A3, SLC9A7, STAT5B

Column: CAS-112-4377-s001.xlsx-Supplementary_Table_8-Unnamed_213
Caption: Research [JFCR]. Clinical information of samples analyzed in this study is shown in Table **[Link]**  Supplementary Material  Click here for additional data file
Genes (31): ARHGEF1, ARSF, C1S, CALCR, CUL2, DAPK1, DEFB108B, EGFR, EIF3J, GALNT7, GNG13, KIF11, MAPKAPK2, MKNK1, NPY1R, OR4D6, OR56A1, OR5AK2, OR9I1, PLIN1, PSMB5, PTGER2, RAE1, RBX1, RFC5, RHOA, RPS21, SEH1L, SLC1A6, SYK, VASP

Column: CAS-112-4377-s001.xlsx-Supplementary_Table_8-Unnamed_214
Caption: Research [JFCR]. Clinical information of samples analyzed in this study is shown in Table **[Link]**  Supplementary Material  Click here for additional data file
Genes (30): ADAM17, ARHGEF6, ATP8B1, C2, CHST9, CUL1, DEFB110, EIF2B4, EZR, GNRHR, IL2RB, KIF22, ME1, MYLK3, NPY2R, OR4D11, OR5B2, OR8H1, OR9Q1, PFDN1, PIAS1, PLA2G3, PLXNA1, PSMB6, PTGER3, RHOB, RPA1, RPS23, SLC1A7, SLC7A3

Column: CAS-112-4377-s001.xlsx-Supplementary_Table_8-Unnamed_215
Caption: Research [JFCR]. Clinical information of samples analyzed in this study is shown in Table **[Link]**  Supplementary Material  Click here for additional data file
Genes (29): ASAH1, ATP6V1A, C3, CCR1, DEFB112, EIF2B3, FGF20, GABBR2, KRAS, L1CAM, MAGED1, MAP3K7, NPY5R, OPN5, OR51F1, OR5B12, OR9Q2, PFDN2, PIK3CG, PLXNA2, PRKCG, PSMB7, PTGER4, RPA2, RPS24, SLC25A11, SLC35B4, TRIM63, YWHAB

Column: CAS-112-4377-s001.xlsx-Supplementary_Table_8-Unnamed_216
Caption: Research [JFCR]. Clinical information of samples analyzed in this study is shown in Table **[Link]**  Supplementary Material  Click here for additional data file
Genes (30): ABCB1, ACHE, ARHGEF11, CACNA1S, DEFB113, EIF2B2, FGD2, HSP90B1, NTS, OR10G8, OR1S2, OR5AN1, PEDS1-UBE2V1, PFDN4, PIK3R1, PLXNB1, PSMB8, PTGFR, PTPN7, RAE1, RHOG, RPA3, RPS25, SLC43A1, SLC6A1, SPSB2, TAAR5, TEC, UBA52, XCL2

Column: CAS-112-4377-s001.xlsx-Supplementary_Table_8-Unnamed_217
Caption: Research [JFCR]. Clinical information of samples analyzed in this study is shown in Table **[Link]**  Supplementary Material  Click here for additional data file
Genes (30): ARHGEF17, ATP6V1B1, CACNB1, CALML6, DAGLB, DEFB114, EIF2B5, IFNGR2, LAMP2, LCK, LPAR2, MTM1, NDST2, NTSR1, OR1S1, OR4D9, PFDN5, PIK3R2, PLXNB3, PSMB9, PTGIR, RAPGEF2, RELA, RPS26, RPS27, SLC22A16, SLC6A3, SOCS1, TPR, TRAF2

Column: CAS-112-4377-s001.xlsx-Supplementary_Table_8-Unnamed_218
Caption: Research [JFCR]. Clinical information of samples analyzed in this study is shown in Table **[Link]**  Supplementary Material  Click here for additional data file
Genes (29): APPL1, ATP6V1B2, CACNB2, CBLB, CDK1, CHST1, CXCL16, DEFB115, EGF, EIF2S2, GPRC6A, HSPA1L, LCK, LCP2, MTTP, OPRD1, OR10Q1, OR10V1, OR52N1, PGM3, PSMB10, RPS27, RPS27A, SLC4A4, SLC6A11, TRAF3, TRAF6, TREM2, VIPR2

Column: CAS-112-4377-s001.xlsx-Supplementary_Table_8-Unnamed_219
Caption: Research [JFCR]. Clinical information of samples analyzed in this study is shown in Table **[Link]**  Supplementary Material  Click here for additional data file
Genes (28): ATP6V0C, CACNA1A, CACNB3, CCL1, CDC23, DEFB116, FGD1, FH, HRH4, LCP2, LNPEP, MMUT, OPRK1, OR5B17, OR5M8, OR6X1, PIGA, PPARA, PSMC1, RPL14, RPS27A, RRM2, SLC25A12, SLC5A6, SLC6A12, TRAF6, UBE2D1, VIPR1

Column: CAS-112-4377-s001.xlsx-Supplementary_Table_8-Unnamed_220
Caption: Research [JFCR]. Clinical information of samples analyzed in this study is shown in Table **[Link]**  Supplementary Material  Click here for additional data file
Genes (28): ARHGEF9, ATP6V1C1, C4A, CACNB4, CDC16, CLIP1, DEFB119, GPR156, HSPA1B, HYAL2, LYN, MVD, OPRL1, OR5A2, OR5M3, OR6M1, PIGC, PPARG, PSMC2, RPS28, RXFP1, SEC11C, SLC18A2, SLC7A7, TNFRSF10A, TYK2, UBE2D3, VEGFA

Column: CAS-112-4377-s001.xlsx-Supplementary_Table_8-Unnamed_221
Caption: Research [JFCR]. Clinical information of samples analyzed in this study is shown in Table **[Link]**  Supplementary Material  Click here for additional data file
Genes (28): ARRB1, ATP6V1E1, B4GALT4, C4BPA, DEFB121, HERC2, HSP90AA1, IFNG, MDM2, MED1, MVK, NPS, OPRM1, OR10G4, OR5A1, OR5M11, PIGF, PLCB1, PSMC3, RAC2, RPL23, RPS29, SEC13, SLC18A3, SLC7A6, ST8SIA4, TAAR2, UBA52

Column: CAS-112-4377-s001.xlsx-Supplementary_Table_8-Unnamed_222
Caption: Research [JFCR]. Clinical information of samples analyzed in this study is shown in Table **[Link]**  Supplementary Material  Click here for additional data file
Genes (28): ACLY, ARHGEF12, ARRB2, ATP6V0B, B4GALT3, BTRC, C4BPB, CENPK, DEFB123, EIF5B, FOXO4, GRM4, HSPA2, IFNGR1, MED18, MYH14, NR1H2, OPN1LW, OR10G7, OR4D6, OR5K2, OXT, PIGH, PSMC4, SLC13A2, SLC22A2, UBA7, VEGFC

Column: CAS-112-4377-s001.xlsx-Supplementary_Table_8-Unnamed_223
Caption: Research [JFCR]. Clinical information of samples analyzed in this study is shown in Table **[Link]**  Supplementary Material  Click here for additional data file
Genes (27): ARHGEF18, B4GALT2, C5, CACNA1D, DEFB124, GRM5, MAFG, MED9, MRC1, NEU1, NUP54, OR4D11, OR51B4, OR8B3, OXTR, PLAUR, PSMC5, RGR, SEMA6D, SLC16A3, SNAP25, SPCS2, TNFRSF10D, UBE2E1, UBE3B, VDR, VEGFB

Column: CAS-112-4377-s001.xlsx-Supplementary_Table_8-Unnamed_224
Caption: Research [JFCR]. Clinical information of samples analyzed in this study is shown in Table **[Link]**  Supplementary Material  Click here for additional data file
Genes (27): ATP6V1G2, BRAF, CACNA1E, DEFA1B, DEFB125, DHFR, FBP2, GRM2, IFNB1, MAG, NEU2, OPN5, OR13D1, OR8A1, P2RY1, PIK3R5, PLXNA3, PMM1, PSMC6, RHO, SLC6A5, SOCS3, ST8SIA2, TRIM37, UBE2N, WNT5B, ZFP37

Column: CAS-112-4377-s001.xlsx-Supplementary_Table_8-Unnamed_225
Caption: Research [JFCR]. Clinical information of samples analyzed in this study is shown in Table **[Link]**  Supplementary Material  Click here for additional data file
Genes (26): ATP7A, CCND1, DEFB128, DEFB4B, FGD2, GYG2, KISS1R, KLHL13, MED29, MMP1, NCF2, NCK2, NFYA, OR52A1, OR52A5, OR6C1, P2RY2, PMM2, PSMD1, RAC3, RLN2, SLC28A2, STX1A, SUMO1, TNFRSF11A, ZNF2
